Paper: PMC12604227
Source: Rummagene, which extracts columns of genes from supplementary tables. Genes are given as human symbols even where the study used another organism, and not in the table's order.

Column: 12885_2025_Article_14943.nxml-Table_3-Gene; 12885_2025_14943_MOESM1_ESM.xls-Table_S13-Table_S13_Inference_Scores_of_LUAD-Associated_Genes_in_the_CTD_Database
Genes (14): S100A8, XPR1, GPM6A, RHOV, XDH, OTX1, CASZ1, SLC39A11, CLEC12A, OCIAD2, FEZ1, YWHAZ, DNAH14, TNS4

Column: 12885_2025_14943_MOESM1_ESM.xls-Table_S3-Table_S3_Intersection_of_Differential_Peak_Genes_DPGs_with_Differentially_Expressed_Genes_DEGs_in_LUAD
Genes (325): ZMPSTE24, CACNA1H, RPL37, ELMO1, AGTPBP1, MRPL42, MFAP4, GP9, SASH1, RIN3, MUC13, TESC, SLIT3, SPRY1, CLEC12A, ADRA1A, FEZ1, FHL2, SFTPA2, DPT, E2F5, EPB41L3, RHBDL2, FANCF, BMP6, KLF13, KIF12, ETS2, SLCO2A1, CACNA1C, COLGALT2, PGM5, YWHAZ, SULF1, GKN2, CENPF, CELF2, CFD, PRR16, MCM2, GCNT3, MS4A14, TRIP13, FSTL1, TPRG1, CCT5, MRPS33, FABP5, SLAMF7, EMB, PFDN4, SPTBN1, SFTPA1, STARD10, PTPRM, MRC1, WNT3A, C1GALT1, NPNT, TMEM45B, SERPING1, DAB2IP, BPIFB1, RXFP1, GPM6A, GMDS, PCSK5, CYBRD1, DLC1, PTGIS, GEMIN6, SUGCT, SLC1A1, LAPTM4B, PDE1C, NCKAP5, ANGPT1, NOSTRIN, AMACR, SCHIP1, DISP1, FHL5, SORBS1, PTGER4, TACC1, SLC44A5, ST6GALNAC3, EHD2, LMCD1, GGTLC1, OTX1, ZDHHC11B, CALD1, COCH, INPP5A, FGB, PFKP, TNNT2, SRP9, AGPAT4, CACNB2, C1QTNF7, NEBL, RGS2, SNRK, PGC, UGT1A6, PLA2G2A, TGM2, EDNRB, ADGRF1, CAV1, FGD5, MELK, TNS4, RUNX1T1, DDR2, PODXL, ADHFE1, WNT7B, HMCN1, ROBO2, DEPTOR, NAV3, MXRA5, GPM6B, MYLK, TBX3, ARHGEF10, GREM1, TMEM178A, LSAMP, OVOL2, AKT3, APBB2, FBLN1, INPP1, NFKBIA, SPAG9, EGLN3, TOM1L1, ZZEF1, PIK3R5, GLIPR2, GRHL2, PIGU, ABI3BP, ESRP1, MRPL15, CHIT1, COL4A3, GRIA1, TRIB2, HGD, FAT4, SOX7, SPP1, PPP3CC, PDE1B, PKIB, RORA, BSPRY, SETBP1, ADCY5, CD93, MTX2, SBSPON, LAMA2, SLC1A3, TANC1, LEPR, TMEM106B, DGKG, KPNA7, SELE, PITPNM2, BACE2, PRKD1, OCIAD2, PSAT1, PALLD, GJA4, PLAC8, CLK4, CST7, LDB3, CDH5, DOCK4, PIP5K1B, SEMA5A, PTHLH, KLF9, STARD13, FLT4, GADD45B, XDH, SYN2, SCARF2, GALNT15, ARRB2, XPR1, PLA2G4A, PID1, SYNE1, MGAT3, KAZN, RHOV, SHROOM4, MMP15, GATA6, AFF3, NHSL3, RASEF, SLC39A11, CPED1, SRD5A3, FRMD4B, FLT1, DNAH17, RYR2, EBF1, NTRK2, GNG4, KLF4, GHR, TBX4, CREB5, PDLIM2, TMC5, DTNA, DNAH14, WWC2, TCF4, ACOT13, KLF8, SPEG, MET, ZNF385B, PCCB, PLXNA2, GPER1, RBMS3, NCALD, FGA, P2RY1, SLC27A2, CASZ1, PPFIBP1, CDCA2, MRPL13, VWF, CCDC34, FBXL7, EFNA5, KIAA0040, DST, GLT1D1, MRPL36, BMPER, SEMA6D, MUC16, TJP2, ITPKA, BCL6, PALD1, BARX1, MAMDC2, PDZD2, ARG1, ADGRD1, FUT8, DAAM2, DZIP1L, CDHR3, CCBE1, TRPM8, SRGAP2, UCHL1, FAM167A, BCHE, KLK12, ADAM12, ADGRL4, ZNF662, LRRFIP1, CFAP70, MAMLD1, CRISPLD2, CLDN10, SMPDL3B, DUSP4, VSTM4, SLC35F2, IL1R2, NID1, TMTC1, SLC7A7, LGSN, ITPR1, NEDD9, HACD1, PPARG, GRK5, TGFBR3, SLC16A14, P3H2, TRIM3, CCDC68, COL21A1, MCF2L, HLX, S100A8, NUF2, BCL2A1, KIF26B, PDE8B, ASAP1, VTCN1, FYN, ZBTB16, ADORA2B, PNPLA7, PPP1R12C, CNTN6, FGG

Column: 12885_2025_14943_MOESM1_ESM.xls-Table_S5-Table_S5_The_LASSO_model_ultimately_identified_34_genes
Genes (34): SLC39A11, DNAH14, FEZ1, CHIT1, ST6GALNAC3, CLDN10, PID1, ARG1, BCHE, LSAMP, GPM6A, XPR1, ZBTB16, GLT1D1, BCL2A1, SLAMF7, SLC44A5, MGAT3, S100A8, LAPTM4B, KLF13, GKN2, XDH, DUSP4, SELE, OTX1, MMP15, CDHR3, RHBDL2, WNT3A, MRC1, NHSL3, SPP1, OCIAD2

Column: 12885_2025_14943_MOESM1_ESM.xls-Table_S10-Table_S10_Correlation_Analysis_Between_Immune_Checkpoint_Genes_ICGs_and_Prognostic_Model_Genes_Risk_Score_in_LUAD
Genes (5): YWHAZ, CLEC12A, RHOV, CASZ1, TNS4

Column: 12885_2025_14943_MOESM1_ESM.xls-Table_S10-Unnamed_1
Genes (67): HLA-DRA, CD226, BTNL9, HLA-F, BTNL3, HLA-C, BTLA, TNFSF4, CD80, HLA-DQA1, CEACAM1, PVR, CD70, KIR2DS4, ADORA2A, TIGIT, CD96, VTCN1, HLA-DMA, TNFSF9, CD86, HLA-DPA1, TNFSF14, CD47, CD27, HLA-DQB1, ICOSLG, HLA-B, PDCD1LG2, BTN2A2, HAVCR2, CD276, HLA-DOA, BTN2A1, LAG3, BTN3A1, SIRPA, ICOS, CD40, KIR2DL1, CD209, HLA-A, TDO2, CD160, LGALS9, HLA-E, CD28, HLA-DRB1, HLA-G, HLA-DMB, TNFRSF14, CD40LG, TNFSF18, TNFRSF4, HLA-DOB, HLA-DPB1, KIR3DL1, IDO1, TNFRSF18, KIR3DL3, PDCD1, TNFRSF9, CD274, HLA-DRB5, CTLA4, KIR2DL4, KIR3DL2
